Paper: PMC11734424 (part 2 of 2)
Source: Rummagene, which extracts columns of genes from supplementary tables. Genes are given as human symbols even where the study used another organism, and not in the table's order.

Column: 13041_2025_1174_MOESM2_ESM.xlsx-Table_S21-Gene_Symbol
Genes (1912): AAGAB, ABCB10, ABCB7, ABCC5, ABCF2, ABHD13, ABHD14A, ABHD18, ABHD6, ABI1, ABITRAM, ACAA2, ACAT1, ACAT2, ACD, ACOT9, ACSL3, ACSL6, ACTN2, ACTRT3, ADAM22, ADCY5, ADCY8, ADCYAP1, ADGRA3, ADH5, ADNP, ADPRHL1, ADRA2A, AFG1L, AFG3L2, AFTPH, AGBL4, AGBL5, AGFG1, AGO4, AGPAT3, AGPAT4, AHCTF1, AK3, AK5, AKAP12, AKAP8, AKIP1, AKT2, AKTIP, ALAD, ALDH16A1, ALDH1B1, ALDH5A1, ALG10B, ALG13, ALKBH1, ALPK3, ALS2, AMER2, AMMECR1, AMMECR1L, AMOT, AMOTL2, AMZ2, ANAPC1, ANAPC7, ANKEF1, ANKFY1, ANKH, ANKLE2, ANKRD10, ANKRD12, ANKRD28, ANKRD29, ANKRD44, ANKRD6, ANKRD9, ANKS6, ANTXR1, ANTXR2, ANXA7, AOC2, AP1AR, AP1B1, AP1M1, AP1S2, AP2A2, AP3B1, AP3S1, AP5M1, APCDD1, APIP, AQP11, AQR, ARAP1, ARF6, ARFIP2, ARHGAP22, ARHGAP39, ARHGEF1, ARID2, ARIH1, ARK2C, ARL1, ARL4A, ARL6IP6, ARL8B, ARMC10, ARMC2, ARMC8, ARMCX3, ARNT, ARPC5L, ARPIN, ARPP21, ARSG, ASAH1, ASB3, ASB6, ASPHD1, ASPHD2, ATAD5, ATAT1, ATF1, ATF3, ATF6, ATF7IP2, ATG10, ATG4C, ATG7, ATL2, ATM, ATMIN, ATP13A4, ATP2A2, ATP2B4, ATP5MJ, ATP6V0A2, ATP6V1E2, ATP6V1H, ATP7A, ATPAF1, ATPAF2, ATR, ATXN3, ATXN7, AUNIP, AUTS2, AVEN, AZI2, AZIN1, AZIN2, B3GALT2, B3GAT2, B3GNT4, BAALC, BACE1, BAG2, BAIAP2, BBS9, BCDIN3D, BCL7C, BDH1, BEND5, BET1, BLOC1S5, BMP2K, BMP8A, BMS1, BNC2, BNIP3, BNIPL, BPGM, BRAF, BRAP, BRD4, BRINP3, BROX, BRWD3, BTBD7, BTD, BTN2A2, BUD23, C10orf88, C11orf87, C12orf76, C14orf39, C14orf93, C15orf61, C17orf67, C18orf21, C1orf21, C1orf52, C21orf91, C2CD2L, C2orf68, C3orf38, C5orf34, C6orf120, C6orf89, CA11, CA5B, CACNA1B, CACNA1C, CACNA1I, CACNA2D3, CACNB4, CACNG5, CADPS, CALB1, CALCOCO1, CALU, CAMSAP1, CAND1, CAPN5, CAPRIN2, CAPS2, CARF, CARNMT1, CAST, CASTOR2, CATSPERG, CATSPERQ, CAVIN4, CBFB, CBLN1, CC2D2A, CCDC106, CCDC122, CCDC152, CCDC24, CCDC25, CCDC3, CCDC30, CCDC47, CCDC62, CCDC7, CCDC71L, CCDC90B, CCDC92B, CCNB1, CCND1, CCNG2, CCNY, CCNYL1, CCR10, CCSER2, CCT6A, CD2BP2, CD47, CD55, CD58, CD68, CD99, CDC23, CDC25C, CDC27, CDC34, CDC37L1, CDC40, CDC6, CDK12, CDKL1, CDKN2B, CEACAM21, CEBPG, CELF2, CENPC, CENPN, CEP128, CEP41, CEP44, CEP63, CEP68, CFAP119, CFAP184, CFAP251, CFAP36, CFAP410, CFAP418, CFAP43, CFL2, CHEK1, CHKA, CHKB, CHML, CHMP4B, CHMP6, CHN1, CHPF2, CHRNA5, CHRNB2, CHST11, CIAO1, CIAPIN1, CINP, CISD2, CKAP2, CLCN3, CLCN4, CLEC16A, CLGN, CLHC1, CLMN, CLN5, CLPB, CLPTM1L, CLPX, CNIH1, CNIH3, CNN3, CNOT1, CNOT10, CNOT8, CNPY3, COA5, COCH, COG3, COL18A1, COMMD2, COPB2, COPS2, COQ4, COQ7, CORO1C, COTL1, COX11, COX20, CPLANE1, CPPED1, CPSF6, CRACD, CRAT, CREB3L2, CREB5, CREG2, CRKL, CRTAP, CRTC1, CSE1L, CSNK1E, CSRNP2, CSTF2T, CSTF3, CTC1, CTDSPL2, CTIF, CTNNA1, CTNNAL1, CTNNBIP1, CTNND2, CTSO, CUL2, CUL4A, CUX1, CYB561A3, CYB5D2, CYB5R4, CYFIP1, CYP26B1, CYP27A1, CYP2R1, CYP2U1, CYP4V2, CYRIB, CZIB, DACT1, DAPK1, DAZAP1, DBNL, DCAF1, DCAF10, DCAF11, DCAF6, DCLK3, DCLRE1B, DCP1A, DCTN5, DCUN1D3, DCUN1D5, DDA1, DDHD2, DDX19A, DDX21, DDX25, DDX42, DDX5, DDX52, DDX59, DECR2, DEF8, DEGS1, DENND10, DENND3, DERL1, DESI2, DGAT2, DGKZ, DHRSX, DHX57, DIAPH2, DIDO1, DIP2A, DIRAS1, DIS3, DISP2, DLGAP1, DLK2, DMAC1, DMXL1, DNAAF11, DNAI4, DNAJA2, DNAJB9, DNAJC13, DNAJC15, DNAJC18, DNM1L, DNMT3A, DOK1, DONSON, DOP1A, DPF2, DPH3, DPH5, DPY19L4, DPYSL5, DRC4, DRG1, DROSHA, DSEL, DTNA, DTWD2, DTYMK, DUSP10, DUSP15, DUSP28, DUSP4, DUSP8, DVL3, DYNC1H1, DYNC1LI1, DYNLT3, DYRK3, DZANK1, E2F5, EARS2, ECHDC1, ECM1, ECPAS, EEF1AKMT4, EFCAB11, EFCAB5, EFHD2, EFNB1, EGFR, EGLN3, EGR1, EID2B, EIF1, EIF1AD, EIF1AX, EIF2A, EIF2S1, EIF3M, EIF4E2, EIF4EBP2, ELAC1, ELAPOR1, ELAPOR2, ELAVL4, ELFN1, ELL, ELMO1, ELOA, ELOB, ELOVL6, ELP2, ELP3, ELP5, EMB, EMC10, EMC3, EME2, EML1, EMP2, ENAH, ENDOV, ENGASE, ENSA, ENTR1, ENY2, EP400, EPB41L1, EPC1, EPG5, EPHA5, EPHA8, EPM2A, EPPK1, EPS15, EPS8, EPS8L2, ERBB2, ERCC1, ERCC6, ERCC8, ERI1, ERMP1, ERVK3-1, ESS2, ETS2, ETV6, EVI5, EXD3, EXOC3, EXOSC7, EXT1, EXTL3, F11R, FAHD2A, FAM110B, FAM110D, FAM114A2, FAM120AOS, FAM120C, FAM13B, FAM13C, FAM149A, FAM162A, FAM227B, FAM228B, FAM241A, FAM3C, FAN1, FAR2, FARP1, FARP2, FARSB, FBRSL1, FBXL2, FBXL20, FBXL3, FBXL4, FBXO10, FBXO16, FBXO22, FBXO25, FBXO27, FBXO38, FBXO42, FBXO44, FBXO45, FBXO48, FBXO9, FBXW2, FBXW8, FCHSD1, FECH, FEM1A, FEM1B, FGD4, FGD5, FGF13, FGFBP3, FH, FHIT, FILIP1, FKBP15, FKBP3, FKBP5, FKBP7, FKTN, FLAD1, FLOT2, FLRT2, FLT1, FLYWCH1, FMNL3, FN3KRP, FNDC3B, FOXK2, FOXP1, FOXP2, FOXP4, FRAT1, FRMD4A, FRMD5, FRZB, FSTL4, FTCD, FTCDNL1, FUBP1, FUNDC1, FUT3, FXN, FYN, FZD3, G6PD, GAB1, GABPB1, GABPB2, GABRB3, GALK2, GALNT13, GALNT2, GALNTL6, GALR1, GAREM1, GART, GAS2L3, GATAD2B, GCFC2, GDAP1L1, GDF11, GEMIN6, GFER, GFM1, GID8, GINM1, GINS3, GK5, GLB1, GLMP, GLRX3, GLRX5, GLS, GLT8D2, GLUD1, GMPS, GNA12, GNA13, GNAS, GNB1L, GNB5, GNG4, GNL1, GOLGA7B, GOLGB1, GOPC, GORASP2, GPAT4, GPATCH8, GPBP1, GPCPD1, GPI, GPLD1, GPM6B, GPN2, GPR137B, GPR139, GPR161, GPR173, GPR180, GPR27, GPR35, GPR63, GPRC5B, GPRIN2, GPT2, GRB14, GREB1, GRIK4, GRIP2, GRK4, GRK5, GSE1, GSPT1, GSR, GSTO2, GTF2A1, GTF2H3, GTF3C1, GTF3C3, GTF3C4, GTPBP8, GVQW3, H2AJ, H3-3B, HACD1, HADHB, HAUS2, HAUS6, HCFC2, HDDC3, HDX, HECW1, HELQ, HEMK1, HERC2, HES7, HEXIM1, HGSNAT, HIBCH, HIF1AN, HIGD1A, HIVEP3, HLA-A, HLA-DMA, HMBOX1, HMG20A, HMGB3, HMX1, HNRNPA0, HNRNPDL, HNRNPLL, HNRNPR, HNRNPUL2, HOMER2, HPS1, HS3ST3B1, HS3ST5, HSPA1L, HSPA4, HSPA4L, HSPBP1, HTATIP2, HTRA2, HUS1, ID2, ID4, IDH3A, IER5L, IFITM10, IFNAR1, IFT38, IFT43, IGDCC4, IGSF9B, IKBKB, IKZF5, IL11, IL20RB, IL6ST, IMP4, IMPACT, INF2, ING1, ING5, INIP, INPP5E, INPP5F, INTS10, INTU, IPO11, IPO9, IQSEC2, IRAK4, IRF2BP2, IRGQ, IRS2, ISG15, IST1, ITFG2, ITPK1, ITSN1, JAG1, JAKMIP2, JAKMIP3, JARID2, JMJD6, JRKL, KANTR, KAT14, KATNA1, KATNAL2, KAZN, KBTBD3, KCMF1, KCNC2, KCNC4, KCNH1, KCNH7, KCNJ14, KCNK2, KCTD1, KCTD13, KCTD15, KCTD9, KDM2A, KDM4C, KDM5D, KDSR, KHDC1, KHNYN, KIAA0232, KIAA0513, KIAA0825, KIAA1328, KIAA1958, KIAA2013, KIF1C, KIF26B, KIF2A, KIFC3, KIN, KLF7, KLHDC4, KLHL24, KLHL29, KLHL32, KLHL4, KLHL42, KLHL5, KLHL8, KMT2D, KMT5B, KNDC1, KNSTRN, KPNA4, KPNA5, KPNA6, KRR1, KRT222, L2HGDH, LACTB, LAMC1, LAMP1, LAMP2, LANCL2, LANCL3, LARP4, LARP4B, LARP6, LASP1NB, LAT, LDAF1, LDAH, LDLRAD4, LEMD2, LEPROTL1, LETM2, LGALS8, LGI2, LHPP, LHX9, LIAT1, LIMA1, LIMD2, LINGO2, LIX1L, LMBR1, LMBRD1, LMF1, LMNA, LNPK, LONP2, LPCAT2, LPCAT4, LRATD1, LRCH1, LRCH3, LRFN1, LRP3, LRRC28, LRRC3, LRRC37A3, LRRC37B, LRRC49, LRRC66, LRRN1, LRRN4CL, LRRTM4, LSM8, LTB4R, LTBP3, LUC7L3, LY6E, LY6G5C, LYRM2, MADCAM1, MALT1, MAN1C1, MAN2A2, MANSC1, MAP3K7, MAP4, MAPK10, MAPK13, MAPK8IP2, MAPKAP1, MAPKBP1, MAPRE1, MAPRE2, MARCHF9, MARCKSL1, MARK3, MAT2B, MATCAP2, MAU2, MAVS, MAX, MB21D2, MBD2, MBD3, MBOAT2, MBOAT7, MCAT, MCF2L2, MCM4, MCRIP2, MCTP1, MCTS1, MCUR1, MDC1, MDGA1, MDH2, MDM4, ME2, ME3, MEAK7, MED29, MED31, MEF2A, MEF2C, MEF2D, MEIG1, MEOX2, MESD, METAP2, METTL14, METTL9, MEX3B, MFF, MFSD2B, MGAT2, MIA2, MIB2, MICAL3, MICALL2, MICOS10, MICU3, MIER2, MINDY4, MKKS, MKNK1, MKRN2, MLH3, MLLT10, MMRN2, MMS22L, MNMIP1, MOCS3, MON1B, MORC4, MOSPD3, MPDU1, MPND, MPRIP, MPV17, MRFAP1L1, MRNIP, MROH1, MRPL2, MRPL32, MRPL33, MRPL35, MRPL44, MRPL52, MRPL57, MRPS11, MRPS16, MRPS23, MRPS25, MRPS33, MRTO4, MSANTD1, MSL1, MSL2, MSMO1, MTBP, MTCH2, MTF2, MTFR1, MTHFD1, MTHFD1L, MTHFD2L, MTPAP, MTR, MTRES1, MUC19, MVD, MXI1, MYADM, MYD88, MYH10, MYO19, MYO5B, MYSM1, MZT2A, N4BP1, N4BP2L1, N4BP3, NAA15, NAA25, NAA40, NABP1, NADSYN1, NAMPT, NAPG, NARF, NARS2, NAT16, NAV1, NBPF8, NCAPG, NCAPH, NCBP1, NCKAP1, NCOA1, NCOA7, NCOR1, NDC1, NDFIP2, NDRG4, NDST3, NDST4, NDUFA5, NDUFA6, NDUFA9, NDUFAF4, NDUFB3, NDUFS1, NDUFS7, NEBL, NECAP2, NECTIN3, NEDD4L, NEFL, NEGR1, NEK10, NEK4, NEMP1, NENF, NET1, NFATC1, NFE2L1, NFXL1, NGB, NGLY1, NIP7, NIPA1, NIPSNAP2, NIT1, NKAP, NKD1, NKRF, NKX6-1, NLE1, NME4, NME6, NMNAT1, NMNAT2, NMRK1, NOM1, NOPCHAP1, NPTX1, NR2C1, NR4A2, NRDE2, NSD1, NSD3, NSL1, NSUN4, NT5DC1, NT5E, NTNG1, NTNG2, NTS, NUCB2, NUDT16, NUFIP1, NUFIP2, NUP107, NUP88, NUP93, NUS1, NUTF2, NUTM2E, NXPH3, OAZ1, ODAD4, ODR4, OFD1, OLA1, OLFM1, OPN3, ORC2, OSBPL6, OSER1, OTUD7A, OTULIN, OXR1, P3H1, P4HTM, PACC1, PACS2, PAIP2, PAK2, PAK4, PANX2, PAQR8, PATL1, PBX1, PCBP3, PCCB, PCDH1, PCDH12, PCDH17, PCDH8, PCDH9, PCDHB10, PCDHB12, PCF11, PCGF3, PCM1, PCMT1, PDCD6IP, PDCL, PDE4B, PDGFA, PDK2, PDS5A, PDS5B, PDZD11, PDZD2, PDZRN3, PEAK1, PELO, PEX19, PEX3, PEX5, PEX6, PGAP4, PGAP6, PGBD2, PGGT1B, PGRMC2, PHB1, PHC3, PHF7, PHKA1, PHKB, PHLDA1, PIGL, PIGN, PIGX, PIK3C3, PIK3CA, PIK3IP1, PILRA, PIM1, PINX1, PJVK, PKIA, PKIB, PLA2G6, PLAA, PLAGL2, PLCB1, PLCB4, PLCE1, PLD5, PLEKHA6, PLEKHD1, PLEKHF2, PLEKHJ1, PLPP5, PLPPR5, PLRG1, PLXDC2, PLXNA2, PMEL, PMEPA1, PML, PNO1, PNPT1, PNRC2, POFUT1, POLDIP2, POLH, POLN, POLR1C, POLR2F, POLR2K, POLR3G, POMT2, POP1, POP4, POPDC3, POU4F1, POU6F1, PPHLN1, PPIA, PPIF, PPIG, PPIL2, PPM1A, PPM1H, PPOX, PPP1R11, PPP1R1C, PPP1R3F, PPP2R2D, PPP2R5C, PPP2R5E, PPP3CA, PPP3CB, PPP4R2, PPP6C, PPP6R2, PPP6R3, PPRC1, PRDM10, PRDM2, PRDX6, PRELID3B, PRIM1, PRKAA2, PRKRA, PRKRIP1, PRP4K, PRPF38A, PRPF4, PRR3, PRR5-ARHGAP8, PRRC2B, PRSS12, PRXL2C, PSD2, PSEN1, PSENEN, PSMA5, PSMD11, PSMD8, PSME4, PSMG4, PTCHD4, PTGES3, PTGIS, PTGR1, PTGS1, PTPN14, PTPN4, PTPN9, PTPRD, PTPRM, PTPRN2, PURA, PWWP2A, PWWP3A, PXMP4, PXYLP1, PYROXD2, QDPR, QRSL1, QSER1, QSOX2, QTGAL, QTMAN, RAB10, RAB11FIP4, RAB1A, RAB21, RAB22A, RAB23, RAB27A, RAB33B, RAB39B, RAB3IP, RAB6D, RAB8B, RABGAP1, RABL3, RAD1, RAD51, RAD51C, RAD51D, RAD9A, RAE1, RAG1, RALGPS2, RAMAC, RANBP2, RAP1A, RAP1GDS1, RAPH1, RASGRP2, RBAK-RBAKDN, RBBP4, RBBP6, RBCK1, RBFA, RBFOX1, RBL2, RBM17, RBM23, RBM26, RBM3, RBM33, RBM41, RBM8A, RBMS3, RCBTB1, RCCD1, RDX, RECQL5, REEP3, REEP5, REPS2, RER1, RET, RFESD, RGP1, RGS12, RGS3, RHEB, RILPL1, RIMKLA, RIOK2, RIPK2, RITA1, RMND5A, RMP64, RNASEH1, RND2, RNF114, RNF115, RNF123, RNF141, RNF150, RNF2, RNF212, RNF216, RNF40, RNF44, RP2, RPA1, RPAP3, RPL14, RPL22, RPL23A, RPL7L1, RPN1, RPP25, RPP30, RPRD2, RPS15A, RPS23, RPS6KA2, RPS6KA3, RPS6KB1, RPS6KC1, RPUSD2, RRAGD, RRP15, RSBN1L, RSRP1, RTKN2, RUBCN, RUFY2, RUNDC3A, RUNX1T1, RWDD2A, RXRG, RYK, SALL1, SAMD1, SAMD5, SAMM50, SAP30BP, SAP30L, SAR1A, SAR1B, SARM1, SART3, SATB1, SAYSD1, SC5D, SCAMP1, SCAMP2, SCARB2, SCFD2, SCN9A, SCO1, SCUBE1, SCYL2, SDCBP, SDK1, SEC14L1, SEC22C, SEC61A2, SEC62, SEC63, SEH1L, SEL1L3, SELENOI, SEMA3A, SEMA5B, SENP5, SEPTIN8, SERAC1, SERGEF, SERINC3, SERPINB8, SERPINB9, SETD6, SETD9, SETDB1, SEZ6L, SF3B1, SF3B3, SFPQ, SFT2D3, SGK1, SH3BP2, SH3D19, SH3GLB1, SHANK2, SHANK3, SHISA6, SIK3, SIKE1, SIN3A, SIRAL1, SIRAL2, SIRT1, SIRT3, SKOR1, SLC10A4, SLC12A5, SLC13A3, SLC19A1, SLC22A23, SLC22A4, SLC22A5, SLC24A3, SLC25A16, SLC25A3, SLC25A4, SLC25A42, SLC25A46, SLC25A51, SLC25A53, SLC29A3, SLC2A11, SLC2A3, SLC30A10, SLC30A5, SLC30A7, SLC35B3, SLC35B4, SLC35D1, SLC35F5, SLC36A4, SLC38A6, SLC38A9, SLC41A2, SLC44A1, SLC44A2, SLC45A4, SLC67A2, SLC68A1, SLC6A11, SLC6A8, SLC8A2, SLC8A3, SLC9A2, SLC9B1, SLF1, SLF2, SLIT2, SLIT3, SLITRK1, SLITRK5, SMAD3, SMAD4, SMAP1, SMARCA1, SMARCA2, SMC1A, SMC3, SMCHD1, SMIM10L2A, SMIM14, SMIM15, SMIM7, SMUG1, SMURF2, SNAP29, SNAPC3, SNN, SNRK, SNRNP200, SNRPB2, SNRPG, SNU13, SNX1, SNX19, SNX24, SOCS5, SORBS3, SORD, SOX6, SP3, SPAG9, SPARC, SPART, SPATA2, SPATA7, SPATS2, SPMIP4, SPPL2A, SPPL2B, SPPL3, SPRED1, SPRTN, SPRY3, SPRYD3, SPTB, SPTBN2, SRD5A1, SREK1, SRPK1, SRR, SRRD, SRSF12, SRSF5, SRSF7, SSBP2, SSBP4, SSR1, SSU72, SSX2IP, ST6GALNAC3, ST7L, ST8SIA3, STAG1, STARD3, STARD3NL, STAU2, STC2, STIM2, STK10, STK17A, STK24, STK25, STK3, STMN2, STMP1, STN1, STRIP2, STX3, STX5, STX6, SUB1, SUGT1, SULT1A3, SUMF2, SUPT20H, SURF6, SUSD4, SUSD6, SWT1, SYAP1, SYNE3, SYP, SYT7, SYT9, SZT2, TAB1, TADA2A, TAF10, TAF1A, TAOK2, TAP2, TARS1, TASP1, TBC1D1, TBC1D20, TBC1D31, TBC1D8, TBCCD1, TBCK, TBPL1, TBX2, TCAIM, TCEAL4, TCF12, TCFL5, TCP1, TCP11L1, TDG, TECTA, TENT2, TERF2, TEX30, TFDP1, TFDP2, TGFBR2, TGFBRAP1, THAP2, THG1L, THOC3, THOP1, TIAL1, TIAM2, TIMCC, TIMM10, TIMM29, TIPRL, TIRAP, TK2, TLCD3A, TLCD4, TLCD5, TLE5, TLN1, TLX2, TM2D2, TM2D3, TM9SF2, TM9SF3, TM9SF4, TMA16, TMCC3, TMED10, TMED4, TMED5, TMEFF2, TMEM101, TMEM107, TMEM127, TMEM131L, TMEM141, TMEM170A, TMEM170B, TMEM18, TMEM184C, TMEM185A, TMEM185B, TMEM209, TMEM237, TMEM255A, TMEM268, TMEM271, TMEM39A, TMEM43, TMEM59, TMEM68, TMEM69, TMEM86B, TMEM97, TMOD1, TMOD2, TMSB15B, TMTC3, TMTC4, TNC, TNFAIP1, TNIP1, TOGARAM1, TOLLIP, TOR1AIP1, TOR1AIP2, TOX, TOX4, TP53, TP53BP1, TP53RK, TPGS2, TPST2, TRAF4, TRAF6, TRAF7, TRAK1, TRAM2, TRAPPC12, TRAPPC2B, TRIM24, TRIM3, TRIM36, TRIM44, TRIM69, TRIO, TRIP11, TRIP12, TRIQK, TRMT1L, TRMT2A, TRNAU1AP, TSC22D2, TSEN15, TSGA10, TSHZ2, TSPOAP1, TSPYL4, TTBK1, TTC21B, TTC9, TTF2, TUBE1, TUBGCP4, TULP3, TUSC3, TVP23A, TWSG1, TXNDC15, TXNL1, TXNL4A, TYSND1, TYW5, U2SURP, UBA52, UBAP1, UBAP1L, UBAP2L, UBASH3B, UBE2A, UBE2D3, UBE2E3, UBE2H, UBE2I, UBE2J2, UBE2L3, UBE2Q1, UBE2R2, UBE3C, UBE3D, UBIAD1, UBR2, UBXN8, ULBP3, UPF3A, UPRT, UQCC2, USP14, USP15, USP19, USP25, USP3, USP30, USP46, USP47, USP7, USP9X, USPL1, UTP15, UTP25, UTP3, UVRAG, VAMP4, VAPA, VBP1, VCF2, VHL, VLDLR, VPS13D, VPS33A, VPS35, VPS36, VPS4B, VSTM2A, VSTM2B, VWA5A, VWC2, VWC2L, WAC, WDFY1, WDHD1, WDR18, WDR26, WDR3, WDR33, WDR36, WDR4, WDR41, WDR53, WDR55, WDR59, WDR72, WDR73, WSCD1, WTIP, XKR6, XPNPEP3, XPOT, XTBD1, YARS2, YIPF4, YIPF6, YME1L1, YPEL5, YTHDC1, YY1, ZBED8L, ZBTB2, ZBTB21, ZBTB37, ZBTB7C, ZC3H10, ZC3H13, ZC3H14, ZC3H7B, ZC3H8, ZC3HAV1, ZCCHC7, ZDHHC11, ZDHHC15, ZDHHC17, ZDHHC24, ZDHHC7, ZDHHC9, ZEB2, ZFAND3, ZFAND4, ZFP1, ZFP2, ZFP28, ZFP30, ZFP64, ZFPM1, ZFR2, ZFTRAF1, ZIK1, ZKSCAN4, ZKSCAN7, ZMAT2, ZMYM2, ZMYM4, ZMYM5, ZMYM6, ZMYND19, ZNF100, ZNF107, ZNF133, ZNF135, ZNF180, ZNF202, ZNF207, ZNF211, ZNF217, ZNF224, ZNF230, ZNF24, ZNF263, ZNF268, ZNF281, ZNF282, ZNF283, ZNF287, ZNF322, ZNF333, ZNF345, ZNF35, ZNF354C, ZNF382, ZNF415, ZNF423, ZNF429, ZNF436, ZNF438, ZNF442, ZNF451, ZNF462, ZNF470, ZNF473, ZNF480, ZNF484, ZNF493, ZNF497, ZNF501, ZNF507, ZNF532, ZNF543, ZNF548, ZNF555, ZNF562, ZNF568, ZNF571, ZNF577, ZNF589, ZNF599, ZNF605, ZNF614, ZNF616, ZNF623, ZNF655, ZNF680, ZNF704, ZNF717, ZNF721, ZNF737, ZNF738, ZNF75A, ZNF765, ZNF766, ZNF777, ZNF780A, ZNF782, ZNF783, ZNF789, ZNF792, ZNF827, ZNF829, ZNF843, ZNF845, ZNF850, ZNF93, ZNG1F, ZPR1, ZSCAN12, ZSWIM7, ZXDC, ZZZ3
